Paper: PMC11201185
Source: Rummagene, which extracts columns of genes from supplementary tables. Genes are given as human symbols even where the study used another organism, and not in the table's order.

Column: bioengineering-11-00527.nxml-Table_1-Gene
Genes (6): B2M PPIA ACAN MMP13 GAPDH SOX9
